Paper: PMC5788658
Source: Rummagene, which extracts columns of genes from supplementary tables. Genes are given as human symbols even where the study used another organism, and not in the table's order.

Column: oncotarget-09-2543-s002.xlsx-Sheet1-Table_S1_Experimental_confirmed_leukemia-related_mRNAs
Genes (11): CD69, EGR1, FEZ1, FOS, G0S2, GFI1B, JUND, KLF10, PSPC1, RNASEL, VMP1
